Paper: PMC7709554
Gene lists read by software from the paper's tables and supplementary files (Rummagene). Names were converted to human gene symbols, whatever the organism studied; row order is not kept.

Column: ol-21-01-12311.nxml--TF
Caption: From the miRNA-TF regulatory network, 26 hub miRNAs (Table VII) and 23 hub TFs (**Table VIII**)  Hub TFs in acute monocytic leukemia-associated microRNA and TF regulatory networkCREB1CEBPAPOU2F1TCF3MYCTP53NFKB1MAXMZF1MEF2ASTAT5AFOXO4SRYNFICATF2PAX2NFKB2STAT6STAT5BFOXD1NR2F1NKX2-2HLF
Genes (23): ATF2, CEBPA, CREB1, FOXD1, FOXO4, HLF, MAX, MEF2A, MYC, MZF1, NFIC, NFKB1, NFKB2, NKX2-2, NR2F1, PAX2, POU2F1, SRY, STAT5A, STAT5B, STAT6, TCF3, TP53
